Gene lists read by software from the paper's tables and supplementary files (Rummagene). Names were converted to human gene symbols, whatever the organism studied; row order is not kept.

Genes (27): BDP1, CNGB3, CNTN6, CX3CL1, CYP27A1, FRMD4B, GJA8, HOXB13, HROB, IGSF22, LCE1B, MNX1, NECAB1, PDZD7, PDZRN3, PPAN, PRSS12, RGS4, RREB1, SARM1, SHROOM4, SLC4A9, SYNPO2, TAFA4, TMEM64, YJU2, ZNF473
Column: msaf188.nxml-Table_1-Gene_symbol

Paper: PMC12379893
